Paper: PMC12740753
Source: Rummagene, which extracts columns of genes from supplementary tables. Genes are given as human symbols even where the study used another organism, and not in the table's order.

Column: DataSheet2.xlsx-Sheet1-Unnamed_1
Genes (864): AVPR2, IL1RN, CYP19A1, IL18BP, ADRB1, TRAF3, ABCC8, PTPRC, FGA, SIRT4, ABCC6, SLC39A14, GIGYF2, SLC2A4, ABCA2, MAPK8IP1, SPP1, PDGFRB, TREX1, VIP, GNRH1, HLA-DRB1, HLA-C, IL10, SORCS1, FXN, MGAT2, FCGR2A, B9D1, GOSR2, NR1H4, PRKAR1A, RNASEH2C, TAP2, PCSK1, CASP8, HTT, CHGA, SLC5A1, CRYAB, PSMB8, IL2RB, NF1, GHR, HSPA1A, MYCN, DHCR24, PIK3CG, CISH, PML, HNF1A, SCN8A, RET, MYD88, GUSB, ABL1, ADRB2, ROCK1, GYG1, ZEB1, TULP1, FASLG, ADAR, SHANK3, SHH, CTSG, CLEC7A, GYS1, IGF1, CCND1, CSTB, MTOR, CPE, RAB27A, ISL1, CTSC, STK11, KSR2, CHRM3, CRY1, TIMP3, LPP, KDR, FN1, TRH, CFP, PLCD1, HDAC3, HNRNPA1, SLC30A5, GK, NEUROD1, NOL3, PDE4D, F2, IKBKG, CFTR, HRH1, ERBB3, NFS1, BRIP1, PLCE1, GLO1, CREB1, CTNS, APOC3, SLC11A2, ELANE, DCXR, PROKR2, PDGFRA, MAPK14, CXCR2, IL13, CLTCL1, HTRA1, WT1, CXCL12, COQ2, OGG1, CDH2, MFF, DMPK, RNASEH2A, STAT5B, BAK1, STAT3, CACNA1S, WFS1, COQ8A, GET3, PIK3R1, MSH6, FANCC, XRCC4, AQP7, CCR2, IL2RA, HBA1, ATP7B, TSHR, PIKFYVE, MEN1, HLA-E, P4HB, F10, CCN1, PRKAA1, IL4, PPARA, TFAM, IL1B, VKORC1, GCLM, TGFBR2, CDKN1A, MCL1, F2RL1, EP300, FGF1, CIITA, SRD5A2, MMUT, LMNB2, SLC6A19, HCRT, TOP1, IRF1, RRAS2, PGAP1, ERCC1, CKB, DDC, TFRC, RARA, IL17A, GATA1, DOLK, PDX1, NOTCH3, MKS1, COL1A2, TRPV4, MYC, GCK, GATA2, RBP4, PAPPA, BMPR2, SOCS1, GSK3A, AKT3, TYMS, POLG, LPIN1, CD209, G6PC2, CAMP, MC4R, SIRT1, CCN3, ETV6, DHTKD1, NOS3, BIRC5, FANCD2, THRB, FOXC2, CILP, SUFU, CFB, DMXL2, AR, CLN3, ABCD1, IDH1, EIF2AK2, CREBBP, PKD1, ABCA3, KCNJ1, TLR4, ITPR3, PPM1D, STX16, HSF1, FUT2, MLYCD, NLRP3, INPPL1, SNCA, AKT2, IL4R, DNASE1, ID1, FABP4, ANKRD26, IGF2, DNM1L, UTS2, PMS2, NR1H3, RETN, H6PD, TRPV1, CFL1, INSR, NBN, LDLR, WNT5A, MDH2, PTGS2, ADRB3, MERTK, TPH2, VPS13B, KEAP1, SPRED1, DCC, HPRT1, BLVRA, PDCD1, CEL, PLIN1, PSEN1, TERT, SELENOS, HLA-DQA1, GYS2, IGFBP7, BANF1, CYP7B1, LEPR, ESR2, IL6R, CCL5, TYROBP, BRAF, MEF2A, SELENON, GAA, CACNA1C, NFE2L2, SLC5A2, AXIN2, DEFB1, GIGYF1, TRAF6, TP53, BLMH, PMM2, CEBPB, FANCM, MAPKAPK2, TRIM37, APC, OGDH, EGR1, SLC30A8, ABCC9, MRAP, PRKDC, SKI, GJA1, P2RX7, SCN4A, MB, GPX4, ANGPTL4, IL18, SHBG, BECN1, USF1, SLC40A1, DHCR7, RPS6KA3, SOCS3, CAPN10, PPP1R3A, KCNN4, GRN, CDKN1B, IRS2, CFLAR, AKT1, IFNG, NR1D1, TLR3, CPT1A, FPR1, PLA2G2A, MAP2K2, KCNK3, ROCK2, PYY, SERPING1, ABCB4, UBE3A, SLC29A3, PRSS1, TLR9, ALDOB, APOA5, SRI, UCHL1, HRAS, DMD, PPARGC1A, NPC1, PNPLA3, EGLN1, CD59, FGG, TRMU, CAVIN1, TGFB3, PTF1A, PRKAG1, SLC37A4, LMX1B, NPHP3, ABCB1, CYBB, FLT4, AKR1B1, GNAS, GPD2, APBB1, SCNN1B, MIF, EGFR, BBS2, DHFR, SMO, MTNR1B, LGALS3, IL6ST, SCN10A, SNAI1, PNPLA2, SLC27A4, SPOP, CALCA, MX1, NOG, NHLRC1, POLR3A, DNMT3A, APP, SURF1, LAMA5, OGT, NAMPT, SHOX, CHUK, TH, HIF1A, PON1, MBNL1, ERCC4, ACACB, NR1H2, CETP, FLCN, RUNX1, PON2, TNFRSF1A, PRKAB1, HAVCR2, UCP3, GFM2, FANCI, MLH1, REN, BCR, PDE3A, EIF2S1, MADD, TAB2, RAF1, REG1A, FAS, BTD, EGF, PFN1, CAV1, UGT1A1, NDUFA13, TCF7L2, SLC19A1, SCN1A, KCNJ11, PAX4, BMP2, MAPK8, CTNNB1, LEMD2, CDH1, FBXO32, ICAM1, AMH, PRKG1, APLNR, VEGFB, LTA, XRCC2, KMT2D, ALG6, ADIPOQ, AIRE, HEXA, PTCH1, ZBTB7A, CELA2A, SCN11A, TXNRD2, DIO2, CYP27B1, GSTP1, ZBTB20, RBBP8, FHL2, IL9, CPT2, BMPR1A, YAP1, ERCC2, AIP, TRMT10A, PCBD1, DPP4, BTK, XRCC3, CIDEC, F13A1, HDAC2, POU5F1, AHSG, IL6, CNBP, MTHFR, MFN2, HNF4A, TUB, AGTR1, YIPF5, DLK1, CCL3, ABCG2, NAGS, BGLAP, CLCN1, CYP2A6, CEP19, G6PD, MET, ATP6AP1, NOD2, GSK3B, CD14, MAP2K1, ATXN2, FABP2, ACTB, MYLK, PDK4, PRKCD, THRA, PTGDS, CTRC, JAK1, MC2R, TBC1D4, MAPK3, DMP1, IRS1, MITF, MANBA, CXCL10, PTEN, TF, GCG, CYP24A1, ACE, MPO, WNK4, CBL, TTR, LEP, NFATC2, PHB1, YWHAE, TLR5, PRPS1, CDK5, SCNN1A, FURIN, AIMP1, PTPN6, ADRA2A, NOTCH1, LIPC, SLC16A1, HFE, HSD11B1, MCU, RHOA, SRY, ADCY3, TXNRD1, TBX21, KRAS, GDF15, IKBKB, AGT, PARP1, CCK, POMC, REST, ZMPSTE24, EPM2A, XPC, MAP4K4, CR1, F5, CCL11, CD44, CASP3, NCF1, MAP3K5, CCR5, TJP1, ERBB2, AGTR2, MMP9, FANCA, CNTF, LPL, MBL2, ANGPTL3, LMNA, ALMS1, MAP3K14, F9, HLA-DQB1, GBF1, GH1, TLR2, OPA1, BLK, IL2, RAG1, GNB3, FKBP5, OAT, PTPN1, NFATC1, FOXC1, TUBB, NPY, CD274, ABCA1, PAX2, HAVCR1, APOA2, PIK3CA, CAV3, GAL, ENPP1, MAPK9, KL, PAX6, ALK, C3, ATXN1, FAH, FTO, IFNAR2, FBN1, STAT1, SIK2, EDNRA, FLT1, HBB, PDGFB, SCD, ICOS, PPP3CA, VHL, TRPM6, KCNQ1, KLF6, EPAS1, CD47, MAPK1, CDKN1C, SLC19A2, NFKB1, HNF1B, CRP, SLC4A1, APLN, UCP2, SUMO1, RAC1, RB1, SLC2A1, NRAS, KCNJ6, SMARCA4, SNAP29, ATP2A3, DRD2, AXL, CYLD, PIEZO1, DNMT3B, RAD51, GOT1, VDR, TGFB1, LIG4, GC, SORT1, PTGS1, RNASEH2B, NTRK2, SOD1, DNMT1, MTTP, SSTR5, LIPE, MTPN, PNPT1, ITGA4, ABCC2, IGF2BP2, LMBRD1, TXN2, SREBF1, PROC, PLOD1, ATP8B1, CDKN2A, ADH5, PLA2G6, ABCC4, TAP1, COL1A1, EHMT1, ATM, BRCA1, NT5C2, GBA1, PCYT1A, HMGA2, F8, E2F1, CCN2, MKKS, FCGR2B, MYH11, SRC, BAX, HMGA1, ATAD3A, BSCL2, ESR1, TNF, PRKAG3, PPARG, IDO1, SLC2A2, FOXA2, MIA3, MICA, PTS, ADAMTS13, POLR2A, PIK3R2, HTR2A, IRF4, ADD1, SOX6, CYP11B1, PPARGC1B, EPHX2, PIGA, RPTOR, ETS2, PTGER3, PRKN, TNFRSF10B, ECE1, FABP1, PKLR, PTPN11, AGPAT2, ITPR1, PRKD1, CTLA4, CDKAL1, BRCA2, APOL1, KCNA5, APOA1, DGAT1, APPL1, ACVRL1, TSC1, CP, PTPRJ, BBS4, CLDN4, PBRM1, PFKM, PLA2G4A, IGF2R, PPARD, LDHA, IL22, GRIN1, GATA4, HLA-B, TRHR, SCNN1G, APRT, GCKR, NR3C1, VPS33A, C1QBP, UCP1, NSMCE2, GRP, JAK2, RASA1, CARTPT, APOE, VANGL1, FNDC5, ADAM10, TRIM21, GHRL, CXCR1, INS, PTGIS, PRKCQ, LEPROT, CISD2, NEUROG3, SUMO4, IL15, HLA-A, NRG1, MLH3, TSC2, F3, CCL2, PDHA1, SCARB1, IAPP, USP14, ERCC6, CAT, PLAU, KIT, GLA, EDN1, BARD1, IER3IP1, HAMP, LRP5, FOXP3, ALOX5, ABCC5, COL4A1, RBCK1, PPP1R3B, HGF, USP25, PTH, TRPC6, CD36, ALB, COQ9, ATP1B1, RHBDF2, EFNA5, CTSK, DYRK1B, CYP3A5, BCL2, FGB, AHR, DYRK1A, POLD1, IGF1R, ADAM17, GPC3, PRDM16, GATA6, POU1F1, ATP2A1, TNFAIP3, PRKCI, CX3CR1, CYP2C9, SLC2A10, PSMB9, RPL5, LNPEP, SOCS2, PCK1, NR3C2, HDAC6, MAPT, XBP1, HADH, MUC1, IL37, BCAR1, PTPN22, PDSS2, ATP5F1A
